Paper: PMC11631845
Source: Rummagene, which extracts columns of genes from supplementary tables. Genes are given as human symbols even where the study used another organism, and not in the table's order.

Column: DataSheet1.pdf-3-Unnamed_0
Genes (8): HLA-DPA1, CD3D, HLA-DMB, GZMA, HLA-DQA1, CD52, IL7R, HLA-DRA

Column: DataSheet1.pdf-3-CD3D
Genes (7): IL7R, CD48, HLA-DPB1, GZMA, KRT17, CCL19, GZMK

Column: DataSheet2.csv--Genes
Genes (38): TMEM176A, ORMDL1, PSMA7, POLR2L, TUBB4B, SLC2A4RG, GBP2, IRF1, TTC4, LTB, SMIM15, RABIF, GBP5, TMEM176B, SPOCK2, DHX30, BNIP3, TMED4, GBP1, ROMO1, ARRDC2, LANCL2, RFX5, BRF2, JCHAIN, GRWD1, IFI16, GBP4, NME7, IL27RA, GPI, GPX1, TUBB2A, HCLS1, PSPH, PKM, DIABLO, KLHL18
